Source: Rummagene, which extracts columns of genes from supplementary tables. Genes are given as human symbols even where the study used another organism, and not in the table's order.

Genes (12): CACNA1I, EFCAB6, FMN1, GRIA4, KCNK5, MTR, NAPSA, PDE4A, PRRC1, PTPRG, SPRY4, TCF7L1
Column: 41586_2025_8815_MOESM3_ESM.xlsx-RPE-1_LOFTEE_analysis-Unnamed_3

Genes (25): ATR, ERCC1, ERCC4, FANCA, FANCD2, FANCL, GEN1, HLTF, KDM2A, LIG1, MEN1, MUS81, RAD18, RFWD3, SLX4, SUPT16H, TERF2, TOP3A, TRRAP, USP1, USP12, USP46, WDR48, XRCC3, ZRANB3
Column: 41586_2025_8815_MOESM8_ESM.docx-0-sgRNA

Genes (339): ABRAXAS1, ACTR2, ACTR5, ACTR8, ADPRS, ALKBH1, ALKBH3, ANKLE1, AP5Z1, APEX2, AQR, ASCC1, ASCC2, ASCC3, ASTE1, ATM, ATP23, ATRIP, ATRX, AUNIP, BABAM1, BARD1, BIVM, BLM, BOD1L1, BRCA1, BRCA2, BRD8, BRIP1, BTG2, CCNH, CDC14B, CDC45, CDC5L, CDC7, CDK1, CDK2, CDK7, CDK9, CEBPG, CETN1, CETN2, CGAS, CHAF1A, CHD1L, CHEK1, CHEK2, CHRNA4, CIB1, CINP, COPS2, COPS3, COPS5, COPS6, COPS7A, COPS8, CUL4A, CUL4B, CYREN, DCLRE1A, DCLRE1B, DDB1, DDX1, DDX11, DHX9, DMAP1, DNA2, DOT1L, EME1, EME2, EMSY, EPC1, EPC2, ERCC1, ERCC2, ERCC3, ERCC4, ERCC6, ERCC6L2, ERCC8, ESCO2, ETAA1, EYA2, EYA3, EYA4, FAAP100, FAAP24, FAM168A, FANCA, FANCB, FANCC, FANCD2, FANCE, FANCF, FANCG, FANCM, FEN1, FGF10, FH, FIGNL1, FIGNL2, FMN2, FOXM1, FTO, FZR1, GINS4, GPS1, GTF2H1, GTF2H4, GTF2H5, H2AX, H3-4, HELQ, HINFP, HMGA2, HMGB1, HMGB2, HUS1B, HUWE1, ING3, INO80, INO80D, INO80E, INTS3, ISG15, JMY, KASH5, KAT5, KDM1A, KDM2A, KDM4D, KIF22, KIN, KLHL15, KMT5C, LIG3, LIG4, MAD2L2, MAGEF1, MBD4, MBTD1, MCM3, MCM5, MCM7, MCM8, MCM9, MCMDC2, MCRS1, MEAF6, MEIOB, MEN1, MLH1, MLH3, MMS22L, MORF4L2, MPG, MRE11, MRGBP, MSH2, MSH4, MSH6, MTA1, MUS81, MUTYH, NABP2, NBN, NEIL1, NEIL2, NONO, NPAS2, NPLOC4, NPM1, NSD2, NSMCE1, NTHL1, NUDT1, NUDT16, OTUB1, PALB2, PARP1, PARP2, PARP4, PARPBP, PAXIP1, PCNA, PDS5B, PIAS4, PIF1, PML, PMS2, PNKP, POLA1, POLD2, POLI, POLK, POLL, POLQ, POLR1A, POLR2A, POLR2B, POLR2E, POLR2H, POLR2I, POLR2L, PPP4C, PRIMPOL, PRKDC, PRMT6, PRPF19, PSMD14, PSME4, PTTG1, RAB43, RAD1, RAD17, RAD21, RAD21L1, RAD50, RAD51, RAD51AP1, RAD51C, RAD52, RAD54B, RAD54L, RAD9A, RAD9B, RADX, RBBP8, RBM17, REC8, RECQL4, RECQL5, REV1, REV3L, REXO4, RFC1, RFC4, RFWD3, RHNO1, RIF1, RMI1, RMI2, RNASEH2A, RNF113A, RNF138, RNF8, RPA1, RPAIN, RPS3, RRM1, SETD2, SETMAR, SETX, SFR1, SHLD1, SHLD2, SHPRH, SIRT1, SIRT6, SLC30A9, SLF1, SLX1A, SMARCAD1, SMARCAL1, SMARCB1, SMC3, SMC6, SMG1, SMUG1, SPIDR, SPIRE2, STUB1, SUMO1, SUPT16H, SWI5, SWSAP1, TAOK3, TDG, TERF2, TEX12, TFPT, TICRR, TIGAR, TIMELESS, TMEM161A, TNP1, TONSL, TOP3A, TOPBP1, TP53BP1, TP73, TREX1, TRIM25, TRIP12, TRRAP, UBA52, UBC, UBE2B, UBE2D3, UBE2T, UBE2U, UBE2V1, UBE2V2, UCHL5, UFD1, UHRF1, UIMC1, UPF1, USP1, USP10, USP28, USP3, USP45, USP51, USP7, UVSSA, VPS72, WDHD1, WDR33, WDR48, WDR70, WRAP53, WRN, WRNIP1, XAB2, XPA, XPC, XRCC1, XRCC2, XRCC3, XRCC4, XRCC5, XRCC6, YEATS4, ZFYVE26, ZMPSTE24, ZNF365, ZNF830, ZSWIM7
Column: 41586_2025_8815_MOESM10_ESM.xlsx-ED_Fig_5a-Genetic_interactions_with_LIG1

Paper: PMC12018271
